Paper: PMC6854009
Gene lists read by software from the paper's tables and supplementary files (Rummagene). Names were converted to human gene symbols, whatever the organism studied; row order is not kept.

Column: fimmu-10-02616.nxml--INFLUENZA_INFECTION
Caption: For influenza infection we identified 978 genes of the 4,889 to be biologically significant (**Table 2**)  Top 10 up- and down- regulated differentially expressed genes from the influenza infected and influenza vaccination biologically significant gene lists (based on estimates)GeneUGCGCD177OTOFHPSSH1DTLGPR84HJURPCDC45SLC1A3GBP1MYOFSTAT1PSTPIP2SAMD9LOAS3WARSBATF2ANKRD22C1QB
Genes (20): TOP1MT PID1 GNB5 PDE4D DIDO1 ENO2 BMAL1 AP3M2 NELL2 CACNA2D3 CD40LG NCR3 PTGDR2 UBASH3A PTGDR TMX4 TLE2 ZNF589 ABCB1 SLC37A3

Column: fimmu-10-02616.nxml--Unnamed_2
Genes (20): DTL STAT1 HP CD177 CDC45 SLC1A3 WARS1 C1QB UGCG SSH1 OTOF ANKRD22 GPR84 MYOF GBP1 SAMD9L BATF2 OAS3 HJURP PSTPIP2
